Paper: PMC7165697
Gene lists read by software from the paper's tables and supplementary files (Rummagene). Names were converted to human gene symbols, whatever the organism studied; row order is not kept.

Column: IMR-220-169.nxml--other_name
Genes (9): ITGAV, ITGB2, SELL, SELPLG, ITGA5, ITGB3, ITGA6, ITGAE, ITGA1
